Paper: PMC4740817
Gene lists read by software from the paper's tables and supplementary files (Rummagene). Names were converted to human gene symbols, whatever the organism studied; row order is not kept.

Column: ncomms10448.nxml--Gene_name
Caption: (ref. 44) to evaluate whether any biological pathways were enriched in our GWAS results (**Table 3**)  Top five morningness-associated pathways analysed by MAGENTAPER2PER3ARNTLCRY1CRY2FBXL3NCOA6MEF2CNR3C1ATF2SERPINE1GCHFRGCH1AKT1NOS3GNAO1PRKAR2AGNAT2GNAI3ADCY3GNAT1GNAI2PRKACG
Genes (23): ADCY3, AKT1, ATF2, BMAL1, CRY1, CRY2, FBXL3, GCH1, GCHFR, GNAI2, GNAI3, GNAO1, GNAT1, GNAT2, MEF2C, NCOA6, NOS3, NR3C1, PER2, PER3, PRKACG, PRKAR2A, SERPINE1
